Source: Rummagene, which extracts columns of genes from supplementary tables. Genes are given as human symbols even where the study used another organism, and not in the table's order.

Genes (7): OAZ1 PLIN1 PLIN2 PLIN3 RPL27 RPL32 RPL8
Column: 11259_2022_Article_9975.nxml--Gene_symbol
Caption: Rotkreuz, Switzerland using 1.4 mm ceramic beads (Qiagen, Hilden, Germany) at 6500 rpm for **3**  Primer for RT-qPCRPLIN1PLIN2PLIN3OAZ1RPL27RPL32RPL8

Paper: PMC9684256
